Paper: PMC4686001
Gene lists read by software from the paper's tables and supplementary files (Rummagene). Names were converted to human gene symbols, whatever the organism studied; row order is not kept.

Column: mmc3.xlsx-replicate_table_57_for_revision-TF
Caption: Supplementary Table S2Metadata for each experiments. Column descriptions: Lab: Code name of the laboratory of origin of the experiment. Cell: Cell line name. Treatment: Treatment applied in cell culture (none = no treatment). Antibody: ENCODE code for unique antibody. This differs from column TF only when different antibodies where used in different experiments. TF: Name of the targeted factor. Name: UCSC file name code for the experiment. RepName: code name for the condition in which each replicate experiments belongs to. Accession: ENCODE portal accession code for each experiment
Genes (22): ATF3, BHLHE40, CEBPB, CHD1, CTCF, E2F6, EBF1, EP300, FOXA1, GATA2, GATA3, HDAC2, MYC, PAX5, RCOR1, REST, SIN3A, TBL1XR1, TCF7L2, USF1, YY1, ZNF274
